Gene lists read by software from the paper's tables and supplementary files (Rummagene). Names were converted to human gene symbols, whatever the organism studied; row order is not kept.

Genes (439): GPR55, GBP4, MPEG1, TENT5C, HLA-DMA, B3GNT6, CD3G, SPRR2B, IP6K3, CNR2, MUC7, PLAC8, KISS1, LGALS2, CD38, AK5, PLA2G2D, SELE, TLR10, KCNJ10, SELL, TFF3, PLA1A, LYZ, SAMD3, SLC13A2, TMPRSS11B, ZNF683, CCR2, BLK, SPRR3, TCL1A, IKZF3, TRAT1, SIT1, HSH2D, CP, ZAP70, CSF2, LAX1, CKM, TOX3, SLA2, HLA-DOA, PPP1R27, ALOX15, NLRP2, COL2A1, NIBAN3, IL9R, S100A7A, ARPP21, NUGGC, IFNG, CAV3, CD48, SLAIN1, MAB21L4, TLR9, ATP13A4, FGF5, BMP3, HSPB3, VNN2, CD8A, MEI1, MYL2, WFDC2, SPIB, PLAAT4, AZGP1, MYL4, POPDC3, STAP1, KCNA3, NCF1, UBASH3A, SPRR2F, SLAMF1, ANKRD1, IDO1, CD27, CSDC2, TAGAP, SKAP1, ASB5, FASLG, KLRD1, DES, B3GAT1, GPR15, RUFY4, CYP4B1, APOL4, SIRPG, TNFRSF13B, CTSW, PLPP4, CLDN10, FCRLA, CAPN14, TRIM54, KLRC3, KANK4, EOMES, NMRK2, FOXA2, DOCK2, BPIFB1, CEACAM5, THEMIS, SCGB3A1, CLEC9A, PIM2, ATP6V0A4, CD74, CXCL13, PIP, ATP10B, MUC4, P2RY10, LCN2, HS3ST4, RARRES1, FCRL2, SPN, COX6A2, MYO18B, ADA2, GSTA1, CD200R1, CGB5, GLDC, PKHD1L1, CRISP3, SLN, PIGR, CCR4, CRTAM, KLHDC7B, PLEKHG7, ITM2A, RHCG, TBX21, IL36A, P2RY8, ABCB1, IKZF1, SLITRK5, COL10A1, PRF1, CD40LG, ICOS, C11orf21, SIGLEC10, GIMAP7, SLAMF7, PLA2G3, ITK, HLA-DRB1, KRT78, RAB39B, CD247, PROM1, CD177, FCRL5, CD19, KRT13, ECEL1, KLRC4, CD79A, SERPINB11, PLEKHS1, CSF2RB, CDH15, UBD, SELP, NKG7, LRRC17, TMC5, C1QL4, IL10RA, NCMAP, CHI3L2, ATP1B4, FCER2, TIFAB, HLA-DPB1, CD226, GPR174, IL5RA, FCRL4, PTPRCAP, ST6GAL1, SOX11, POU2AF1, APCDD1L, DOCK8, ADGRG5, APOL3, JAML, DMBT1, APOBEC3A, IL2RG, SLAMF6, CDH2, GZMA, CXCL11, C4A, RBM24, ZMAT1, CLCA4, CD6, CCL19, CD5, ADAMDEC1, IRF8, MUC5B, TIGIT, ADH1C, KLHDC7A, SNX20, DCANP1, TGM3, LTF, COL6A5, TESPA1, CD180, KIR2DL4, BATF2, CHL1, KIR3DL2, SLC34A2, CRNN, CLEC10A, CACNG1, SCIMP, SCML4, CD8B, FCRL3, HSPB7, ZBP1, RSPO1, BCL2L14, GZMM, LAG3, PRKCB, FAM3B, ALDH1A1, FOXA1, GBP1, LTA, BTLA, ADAM28, RASGRP1, HLA-DRB5, TTC24, CCR5, FUT7, CEACAM7, CHRDL1, SIGLEC8, CD2, KLRB1, FAM3D, GABRP, ATP13A5, FIBCD1, HLA-DRA, SPRR2E, CGB8, KRT24, LILRA4, PTPRN, SERPINB4, CXCL17, PNOC, TMEM156, IL11, GZMH, COL11A1, TACR1, TARP, CXCL9, CLIC5, IPCEF1, SLC6A14, MMP8, CXCR6, RGL4, ZNF831, BANK1, CR2, CCL5, PDCD1, IL12B, MAL, TMPRSS11A, CHIT1, GPR171, FCRL6, PIK3CG, ITGAL, BPIFA1, CCR7, PCP4L1, TNFRSF17, SPRR2A, MUC16, JPH2, CIBAR2, MAP4K1, CARMIL2, STATH, PTPRC, CD3D, MUC21, FCRL1, PLA2G2A, TLR7, PVRIG, CIITA, IL21R, FGL2, MS4A1, WDFY4, CACNA1S, ODAM, MYF6, AQP5, P2RY13, FLT3, CD22, SLC27A2, IRAG2, PI16, ACTN2, DNASE1L3, PARP15, FOLR3, BEND4, TSPAN8, MYH1, HLA-DQA2, ABCD2, CHST9, SPOCK2, GZMB, TRIM63, ST8SIA2, C7, CXCR5, GRAP2, EVI2B, GPR25, DEFB4A, GZMK, GPR18, ETV7, P2RY12, KRT4, SOX10, FUT6, HLA-DMB, CEACAM6, HAS1, PLD4, CRABP1, TMPRSS2, RIC3, TCN1, CYTIP, CHRNG, MYBPH, ELF5, IL12RB1, KLRC2, TJP3, IRF4, WARS1, CYP4X1, SIDT1, MYPN, P2RX1, RAPSN, MYOG, CD7, JAKMIP1, MUC13, TBC1D10C, CHRNA1, ACKR1, TNNI1, IL18RAP, CD1E, LRRC26, CXCR3, FDCSP, NLRC3, IL2RB, MATN3, BPIFB2, KLHL30, SASH3, CHGB, HLA-DQA1, LY9, SCG5, C5orf46, SH2D1A, C9orf152, CD52, BIN2, TNNC2, MYL11, CXCL10, ACTC1, JCHAIN, RASAL3, TMPRSS11D, ZG16B, CFB, PYHIN1, PPP1R16B, PTPN22, KLRK1, DUOX2, MSMB, TF, DERL3, HLA-DPA1, CEACAM1, EXOC3L4, CD79B, FMO2, CD96, SEPTIN1, GBP5, CD3E
Column: 41467_2018_5570_MOESM4_ESM.xlsx-Supp_data1-Unnamed_6
Caption: regulation of multiple canonical pathways associated with immune function and inflammatory conditions (Supplementary Data **2**)  Supplementary Data 1

Genes (179): PPM1D, PIK3R1, H2BC5, SOX9, TGFBR2, KEAP1, CDH1, NPM1, MEN1, HRAS, TP53, RHOA, ATRX, ATP1B1, RPL5, RB1, ASXL1, GATA3, EEF1A1, MAP2K4, CUL3, FGFR3, FOSL2, NF1, ZFHX3, CASP8, RASA1, KANSL1, TCF12, NRAS, RPS6KA3, VHL, CDKN2A, CCND1, TG, PDYN, CUX1, ACVR2A, AXIN1, PIK3CA, AJUBA, RUNX1, NIPBL, EIF1AX, FOXA1, BRCA1, CHD4, ARHGAP5, KMT2D, KLF5, HOXB3, B2M, SPTAN1, SMARCA4, EPHA2, MTOR, STK11, TSC2, RAC1, CIB3, AMER1, PTPN11, DDX3X, GPS2, ZBTB7B, SMAD4, FOXA2, BRD7, TGIF1, TSC1, CTNNB1, ALB, SPOP, BCOR, FOXQ1, EGFR, KMT2B, DNMT3A, ATM, KIT, U2AF1, MAP2K7, ELF3, H1-2, ARHGAP35, ZNF750, NSD1, LATS2, RREB1, PBRM1, BAP1, CDKN1A, ARID1A, KMT2A, KDM6A, H3C2, RPL22, MAP3K1, FLT3, NOTCH1, RXRA, HLA-A, KRT5, CREBBP, PPP2R1A, TOP2A, AKT1, FUBP1, LZTR1, CDH10, MET, NCOR1, FBXW7, NF2, SMTNL2, SETD2, RHOB, ZFX, PSG4, HLA-B, ARID2, TET2, CIC, ERCC2, CMTR2, VCF1, WT1, CBFB, MGA, CSDE1, RBM10, CEBPA, RACGAP1, CDKN1B, ZNF800, CD58, ARID5B, FAT1, IDH1, PRKAR1A, APC, ZFP36L1, GAGE12J, ARID1B, SMC3, ERBB2, OR4N2, EPS8, CDK12, ZMYM3, KMT2C, TYRO3, SMC1A, IDH2, HLA-C, FGFR2, PSIP1, PPP6C, JAK1, BMPR2, ZBTB20, RNF43, STAG2, ZFP36L2, BRAF, PHF6, EP300, NFE2L2, CTCF, MUC6, TBX3, ZNRF3, PTEN, UPF3A, ERBB3, KRAS, KDM5C, GTF2I, TCF7L2
Column: 41467_2018_5570_MOESM10_ESM.xlsx-Supp_data7-Unnamed_4
Caption: prominent examples included amplifications targeting the epidermal growth factor receptor (EGFR) (7p11.2) and MYC (**8**)  Supplementary Data 7

Genes (109): STAT4, SMARCB1, SMARCC2, YBX1, HDAC3, MSC, HNF1B, BCOR, DNMT3A, IRF4, IRF2BPL, NFKBIZ, ETS2, HOXC6, SATB1, RAD21, JUN, NFKB1, CREM, SMARCA4, TAF12, IRF3, SIM2, CBX5, CEBPE, SOX9, TCF3, RELB, IRF1, NFATC2, TOX2, RARA, DNAJB6, ID2, CREB1, SMAD3, CTNNB1, POU2F1, CUX1, GATA6, RFX5, ATF7, STAT1, SMC3, SMAD4, TAL1, TBX21, POU2F2, FOXA2, TBX5, EZH2, SPI1, EBF1, ZBTB7B, ZBTB32, SP1, IRF9, NFATC3, POU5F1, STAT3, TCFL5, BCL11B, ZFP91, REL, PRDM1, DNMT3B, SMARCA2, USF1, IRF8, CREBBP, GATA4, BRD4, ATF1, FOXA1, MYOD1, RFXAP, ETV5, YY1, ZNF423, NOTCH2, PML, STAT5A, TCF12, NFKB2, WAS, CIITA, IRF5, IRF7, RUNX3, BCL6, EP400, CEBPB, CEBPA, STAT6, NFATC1, CDX1, ELF3, STAT2, POU2F3, RELA, FOS, PAX5, HAND2, CTCF, MYOCD, ACTL6A, GATA2, SOX11, NR3C1
Column: 41467_2018_5570_MOESM7_ESM.xlsx-Supp_data4-Supplementary_Data_4_Upstream_regulator_analysis_for_the_genes_in_Supplementary_Data_1
Caption: RPPA data identified 10 differentially abundant (FDR < 0.1) proteins or phospho-proteins (Supplementary Data **5**)  Supplementary Data 4

Paper: PMC6089972
